Source: Rummagene, which extracts columns of genes from supplementary tables. Genes are given as human symbols even where the study used another organism, and not in the table's order.

Genes (50): AKT3, C1QA, C1QB, CCL2, CCL8, CCR5, CD163, CD180, CD19, CD22, CD24, CD37, CD79A, CD79B, CD99, CMKLR1, CR2, CTSL, CTSS, CXCL11, CXCL2, CXCL9, DOCK9, DUSP4, F13A1, FCER2, FCGR1A, FCGR3A, FPR2, GNLY, HSD11B1, ICAM3, IDO1, IFI27, IFIT2, IL10, IL1RN, IL4R, IRF4, MARCO, MRC1, MS4A1, PAX5, POU2F2, S100A8, SERPING1, SIGLEC1, TFEB, TNFRSF13B, TNFRSF13C
Column: CJP2-11-e70038.nxml-Table_2-Gene_names

Genes (29): C1QA, C1QB, CCL2, CCL8, CCR5, CD180, CD22, CD79B, CMKLR1, CR2, CTSL, CTSS, CXCL11, CXCL2, CXCL9, FCER2, FCGR1A, FCGR3A, FPR2, IDO1, IFI27, IFIT2, IL10, IL1RN, IL4R, MARCO, S100A8, SERPING1, SIGLEC1
Column: CJP2-11-e70038.nxml-Table_3-Inflammatory_response_cytokines

Genes (13): CCL2, CD79A, CD79B, CR2, CTSL, CTSS, IL10, MS4A1, PAX5, POU2F2, TFEB, TNFRSF13B, TNFRSF13C
Column: CJP2-11-e70038.nxml-Table_3-B_cell_signaling

Genes (6): CD163, CD4, CD68, CD8A, MRC1, TNFRSF8
Column: CJP2-11-e70038.nxml-Table_6-Unnamed_0

Paper: PMC12288371
